Gene lists read by software from the paper's tables and supplementary files (Rummagene). Names were converted to human gene symbols, whatever the organism studied; row order is not kept.

Genes (65): CD8A, IL4, DNER, IL10, VEGFA, STAMBP, TNF, IL13, IL5, CCL3, CCL11, CDCP1, CCL20, TNFSF12, CCL19, TNFSF10, SULT1A1, CX3CL1, LTA, CD40, CXCL9, AXIN1, CCL28, IL2, SIRT2, GDNF, FGF19, CSF1, NRTN, CXCL1, FGF21, MMP1, CXCL5, KITLG, TNFSF14, FGF23, CXCL6, CXCL10, IL17A, CXCL11, CD6, CCL23, FGF5, CST5, HGF, CCL25, IL18, TSLP, TNFRSF11B, IL6, CD244, IL7, CD5, SLAMF1, CCL7, MMP10, CCL2, CCL4, TNFSF11, IL17C, CASP8, LIF, ADA, OSM, TNFRSF9
Column: ALL-9999-0-s006.docx-0-Variable_name

Genes (10): CD24, PTPRC, NCAM1, CR2, CD4, CD14, CD19, CD8A, CD27, CD38
Column: ALL-9999-0-s001.docx-0-Marker

Paper: PMC9111424
